Paper: PMC9130827
Source: Rummagene, which extracts columns of genes from supplementary tables. Genes are given as human symbols even where the study used another organism, and not in the table's order.

Column: fchem-10-890252.nxml--Formulation; fchem-10-890252.nxml--Unnamed_0
Caption: load in different formulations was 12.79%. In optimum formulation, the amount loaded was 17.7% (**Table 2**)  Properties of DOX-HCQ-SLNBefore lyophilizationF2F3F4F5F6F7F8After lyophilization
Genes (6): ATP5PF, F2, F7, F5, F8, F3
